Paper: PMC13547935
Gene lists read by software from the paper's tables and supplementary files (Rummagene). Names were converted to human gene symbols, whatever the organism studied; row order is not kept.

Column: Supplementary_file_2.XLSX-Table_S1-The_significant_genes_for_AAA_risk_in_cross-tissue_UTMOST_analysis
Genes (17): WDR12, ADH1B, DAPP1, TRMT10A, ADH4, ADH1A, ACVR1C, SNCA, GATA6, TNFAIP6, ADH6, METAP1, RHOH, ICA1L, NOP58, TSPAN5, ADH1C

Column: Supplementary_file_2.XLSX-Table_S5-Table_S5_MAGMA_gene-based_test_identified_693_significant_genes_associated_with_AA
Genes (648): NKX2-5, NUP210L, MCM10, CEP120, LRRFIP1, COL10A1, EEF1AKMT3, MRPL10, ASCC2, TAP2, ALG5, RTN4RL1, ADH6, ATP2A1, TPPP, ZNF425, MAP3K10, NECAB1, SNX29, ACP2, ASH1L, ERC1, BFSP1, DEFB112, CYB5D1, LCA5, XRCC5, ZNF300, EGLN2, LIMS1, ZPR1, HSD3B1, HMGCR, PID1, NBEAL1, EHD4, TUFM, BUD13, SLC27A3, TCFL5, VPS4B, ICA1L, ABCC9, HLA-DRA, TRPC4, CDKN2B, STAT3, ZYX, AIG1, FAM133B, PSMD11, FBRS, POSTN, NCOA6, ACVR2A, ESRRB, CC2D2B, TBKBP1, NOS1AP, IFT74, NIPSNAP1, JAG1, ABI2, CUX2, MTAP, BCL7B, ZC2HC1C, MYH7B, MORF4L1, CRIM1, ALDH7A1, PRDM6, DHRS1, ACOX3, SLC23A1, CDC42SE2, HRH3, EDEM2, PEX1, LRP1, METTL3, TBX20, ULK4, SMG6, C3orf80, CHD4, MARK3, ZNF491, SMC4, NUMA1, CDC25A, DCUN1D5, SPATA24, YY1AP1, FST, DNAJC5G, RNF121, PHAX, PPFIA1, PAICS, TICAM1, VPS28, RASL11A, PAQR9, MMP27, ARHGEF17, ZNF358, TRAF3, TM2D3, NAA38, SNRNP70, TAF10, SRFBP1, RNF214, MBL2, ZNF827, PALD1, KCNH7, HGD, SLC39A13, EMID1, IREB2, GDPD4, PLA2G4B, FNDC1, OTUD6B, SLC4A7, RORA, DDB2, ZNF600, ADH1B, UBQLN3, TRAPPC9, PRPS1L1, CYP1A2, SLCO1C1, AQP11, CTDSP2, SPSB3, GUCY2D, RABL6, SEMA7A, RAET1G, USP12, LTB4R, ELN, SPMAP2L, GPX7, CYP4F12, SH3RF3, DDIT4L, COL3A1, GATAD2B, ITPKC, GAL3ST1, CSNK1G3, PLEKHG1, ADAMTS7, AP3D1, IL6R, SMYD4, CCND2, CHRNB4, TRIM64C, ETFA, TLE6, RAB4B, SPMIP9, PGS1, U2SURP, SHROOM3, STAT5B, WNT5B, SLC2A2, TSPYL4, SLX4IP, SULT1A2, MYBPC3, SPHKAP, C15orf61, ADH1A, PTPRS, SPI1, CHD3, APOBR, FAM219B, CDKN1A, WDR12, LAD1, CYP2S1, AAGAB, AGA, SPSB1, CMTM6, GDF5, TBPL1, LIMK1, SRP72, CFDP1, ZNF512B, NR1H3, SCRN2, GGT5, JMJD7-PLA2G4B, CRADD, ITM2C, DEFB110, VMP1, HOXB6, EIF2B2, HOGA1, RAPGEF6, RELT, ICAM1, ABCC12, HMGA2, SH2B1, CASQ1, SPTBN5, RSF1, BLNK, MMP9, SLC39A1, ADAMTS15, HLA-DQB1, YAP1, IQCH, AEBP2, SPART, TNNT2, ODF1, WNT8A, SH3PXD2B, ENTPD1, CDK6, SPTBN4, EIF4ENIF1, SLC38A7, ADAMTS8, MYMK, NIPA1, SHC4, CASP14, GEM, POR, CFAP300, MAPKBP1, ARHGEF25, APOA5, SULT1A1, RBAK-RBAKDN, FRK, ZNF277, SOD2, OSBPL9, TRPM5, HLA-DOB, CLN3, PIK3C2G, GULP1, CKB, SLC10A7, PIP4P2, PLEKHJ1, UQCC2, CARF, SKAP1, STX1B, LMAN1L, EMCN, TRAK1, AMH, ZNF668, COX5A, RBBP8, FZD9, FOLH1, NICN1, LRTOMT, PSMA4, NOP56, FBN1, ACAT2, ESR1, P3H4, ILDR1, SMIM3, ARIH2, NOTCH3, TPCN2, OR10H3, ZNF282, SLC22A7, ADRB2, MFAP4, KIF5A, GAS2L1, MYL4, DCTN4, TSPOAP1, VKORC1, GIPR, SUPT4H1, MTRF1L, ADH4, CD40, WTAP, AP1B1, WDR6, RPL19, FBXO39, RHBDD3, PGA3, ELAPOR2, FAM168A, BACE1, CFAP221, SMG7, GOSR2, RHBDL1, JCAD, SETBP1, RCN2, NT5DC1, THOC5, MSTO1, INTS4, LAMTOR1, JTB, MAP2K5, HSD17B3, LTB4R2, THBS2, PSMC3, CYP2F1, MUC4, GPR180, EAF2, FDPS, CCNE1, MYOF, ORMDL1, IL27, STARD13, RPAP1, PKMYT1, TBX2, KIF18B, METTL16, MECOM, DPH1, SHANK2, MED29, MTMR12, NPIPB15, MRPL18, CCDC74A, ZNF705A, CMIP, PLEC, MITF, CCDC183, METTL1, PAX6, PPCDC, SGF29, ITPRIPL2, ZNF610, ZNF589, ARHGAP25, ITGB3, ZNF646, TBX21, ZNF335, NFATC4, CEP164, HYKK, CPPED1, RNF122, OSBPL7, DNAJC28, RBAK, LTO1, CILP, ZNF398, CDH13, SF3A2, OR4Q3, DEPDC1B, GNAQ, HOXB3, KCNH4, ST3GAL6, CTBP2, ZNF786, TMEM170A, FBLN1, ACTMAP, HOXB4, WRAP53, ZNF433, RABGGTA, STAT6, CYP2C18, TAT, BTAF1, MDGA2, FADD, MGA, ZNF747, CGA, SLC25A1, ARID3B, TRAPPC10, NOP2, EFCAB11, CCDC33, CRTC2, TUT4, CGGBP1, INPP5K, ALOX12B, DENND4B, GH1, CLK3, MBD5, TLL2, XRN2, B4GALNT1, SMAD3, DNAJC18, PLCE1, TBC1D12, PLAA, NAB2, PRKAR2A, PTPRA, DOT1L, ADCY4, HELLS, COL21A1, TP53, CMC2, GHRHR, SCAPER, CLEC4A, TLN2, FBXL22, NR2F1, FAM168B, SCAMP5, C3orf38, BTN1A1, DAB2IP, ICAM5, PROB1, NOP9, RPP25, LRRC19, ACSL5, P4HTM, GTF3C1, TMEM169, PRKD1, ZNF703, CHST6, ZBTB46, TGFB2, RGS18, MLPH, CTTN, IP6K2, TLK2, KRTAP4-4, RFLNA, CAV2, OR2S2, TSFM, HMX3, DCDC1, LTBP4, CYP1A1, MRC2, SMAD7, RIT1, ALDH18A1, HHAT, CFAP299, ANAPC15, SSR2, ATP8B3, CYP2B6, ITGAX, DALRD3, LRTM3, PPP1R15B, CIDEB, MASP1, PCSK1, OS9, TUBD1, OSBP2, RHOT2, SP2, DENND3, CFAP251, CLNS1A, TCTN3, ANKEF1, SON, BCKDK, FEZF1, UBE2L3, HERC1, CMTM7, CREB5, TAS2R41, RPS14, QRICH1, RTTN, NFIC, STOML1, CHRNA3, ANKAR, TMC2, DYNC2H1, ARL9, ANO1, GGT7, WDFY4, EML1, NEK9, CSF2, CDC14A, RBM48, STAT5A, BIRC3, CDC27, KCTD8, GPAM, RBM44, BAZ1B, SRSF12, MAPK6, TAAR5, GSN, TNPO1, FLI1, CTSH, STX18, ORC4, ZNF443, AP4E1, RBM24, PLEKHB2, SLC25A20, ATP8B2, NSG1, ATXN2L, PARP6, RPS27, TEK, IFT80, MLH3, NUBP2, LONRF2, IFNB1, EDC3, PSMD5, SLC29A3, PISD, CCDC136, RFPL1, CREB3L4, ERG, RAPSN, CHRNA5, TANC2, STOM, KIF1A, TXNDC5, JMJD7, TMED10, ARL8A, SCARB1, ARL14, CYP2A6, STAMBP, PRPF6, NOC3L, PDLIM5, ZFR, SORBS1, ARL5B, REST, RPS6KB1, TPM1, ZNF654, KDM6B, TMEM239, PM20D2, AAMDC, TBL2, XYLT1, CCNL1, SLC23A2, FITM1, TRPC4AP, HSPA1B, TOMM20L, POTEE, PRPF38A, CLTCL1, TM9SF3, NOS3, KAT8, USP3, NCOR2, ISL2, VCAN, TMEM132B, TIPE3, PGAP6, SCAMP2, WDR90, ACYP1, RNF14, TCP1, NDUFB4, FCHO2, ILK, CALHM2, COL20A1, CACNB2, LOXL1, GSDMB, LOX, KMT5A, UBL7, CYBRD1, SAMD10, PNLDC1, TYRO3, DNAH10, CYP2C19, PRSS53, YDJC, STX4

Column: Supplementary_file_2.XLSX-Table_S5-Unnamed_2
Genes (651): RPAP1, NFIC, ANO1, CACNB2, RELT, PRKAR2A, ARL5B, OR4Q3, DOT1L, TCTN3, ISL2, PCSK1, TAF10, LAD1, FBXO39, ASCC2, AGA, PKMYT1, BFSP1, TYRO3, TRIM64C, LIMK1, RNF214, CFAP221, CMIP, LCA5, USP12, FAM168B, BUD13, FBLN1, CLNS1A, TRAK1, GULP1, MAP2K5, SLC23A1, ATXN2L, SLC10A7, TSFM, KCNH4, ZNF398, RNF14, BTAF1, HLA-DOB, CMC2, SLC38A7, CSF2, BCKDK, XRN2, TNPO1, AP3D1, DNAH10, RNF121, CDC14A, SULT1A2, CYP2F1, DNAJC28, LTO1, CPPED1, JAG1, NOS3, RAET1G, MMP9, PLCE1, SMIM3, STX1B, SPTBN4, RAPSN, GAL3ST1, SKAP1, SRP72, CFAP251, AP1B1, SHROOM3, TLN2, ELAPOR2, ACP2, MYBPC3, SRFBP1, TRAF3, ADCY4, ARL14, DCTN4, CFAP300, CASP14, CYP2B6, JMJD7-PLA2G4B, SLC2A2, ACVR2A, PISD, HMX3, CYB5D1, FAM168A, PRPS1L1, RBM24, TMEM132B, STAT6, ALOX12B, GSN, GGT7, PRSS53, KCNH7, LIMS1, MTMR12, STX4, CCND2, PAICS, USP3, TANC2, ACTMAP, AIG1, NUP210L, MTAP, CHRNB4, INTS4, ZNF282, TUBD1, OTUD6B, PNLDC1, COL21A1, ITGAX, CARF, SMAD7, TGFB2, SAMD10, SPART, TIPE3, NOP9, STAT5A, STOM, ZNF512B, NECAB1, PRPF6, ILDR1, BTN1A1, CRIPTO, OSBP2, SLC25A20, OSBPL9, FLI1, PLEC, PARP6, PALD1, TRAPPC9, MRPL10, PLEKHG1, C3orf80, UBL7, SMAD3, TBX20, IFT74, VPS4B, HYKK, NOTCH3, ZNF703, ARL9, ERC1, DDB2, ARHGAP25, EAF2, ERG, ANKEF1, TAP2, CUX2, PSMD5, ZBTB46, CYP4F12, GNAQ, ALDH7A1, SNX29, SCAPER, SCAMP2, CYP1A2, TAS2R41, HELLS, PIK3C2G, OR10H3, KDM6B, ZNF300, HOXB6, STAMBP, ACAT2, EDC3, PLA2G4B, LTBP4, RGS18, LOXL1, GUCY2D, GIPR, CCDC74A, FEZF1, SEMA7A, DNAJC18, TRPC4AP, DENND3, MORF4L1, COL3A1, ADAMTS15, TRPC4, SLC23A2, CLEC4A, RPS14, ZPR1, TCP1, STOML1, RABL6, RBM44, SPTBN5, HERC1, GEM, FDPS, RPL19, ZNF335, UQCC2, FBN1, MDGA2, TMED10, ZC2HC1C, LONRF2, SNRNP70, MAPK6, CHRNA3, ADAMTS7, POR, MAP3K10, AMH, TP53, SMG6, GH1, SPATA24, LMAN1L, CCDC136, MYOF, LTB4R2, RBBP8, SPI1, RHBDL1, AAGAB, GPR180, ITPKC, METTL1, ARHGEF25, TPPP, NUMA1, DYNC2H1, WDFY4, GTF3C1, SPSB1, CMTM6, PRPF38A, MTRF1L, ZFR, TUT4, DCDC1, GDF5, TM9SF3, FOLH1, PSMD11, SPSB3, QRICH1, CHD4, SORBS1, HMGCR, TLK2, IFT80, RBAK, EMCN, SULT1A1, CDC27, REST, CREB5, RTN4RL1, ABCC9, U2SURP, PTPRS, BCL7B, UBE2L3, CALHM2, ORMDL1, APOA5, REELD1, CKB, MAPKBP1, NEK9, CSNK1G3, NIPA1, SLC39A1, PSMA4, ORC4, CTBP2, FST, WNT8A, MLH3, POTEE, KIF18B, RPS27, STAT3, HRH3, TMEM170A, TUFM, DAB2IP, SLC39A13, ULK4, NOP56, EMID1, POSTN, FITM1, MBL2, TLL2, PID1, EDEM2, SLC22A7, DENND4B, TEK, MRC2, CD40, CIDEB, LRP1, DALRD3, TBX21, WNT5B, COL10A1, MITF, AEBP2, TRAPPC10, RPP25, FBRS, EGLN2, MYH7B, MYL4, IQCH, TOMM20L, CGA, NT5DC1, ZNF668, PPFIA1, TSPOAP1, TBC1D12, CRTC2, NAA38, BACE1, HMGA2, GOSR2, OS9, ATP8B2, HLA-DQB1, FNDC1, EEF1AKMT3, SGF29, GAS2L1, INPP5K, NPIPB15, MED29, ICA1L, RAPGEF6, FBXL22, DCUN1D5, BAZ1B, EML1, CAV2, SCAMP5, ODF1, RHBDD3, PROB1, TMC2, NICN1, CDKN2B, KIF1A, XNDC1N, PIP4P2, YDJC, METTL16, WDR6, SLX4IP, HSD17B3, BLNK, SMYD4, RSF1, CCNL1, ZNF786, LTB4R, NCOR2, CLK3, LRRFIP1, ATP2A1, ICAM5, COL20A1, MFAP4, WDR12, AAMDC, RORA, KAT8, CFDP1, ALDH18A1, ALG5, TMEM239, UBQLN3, CHRNA5, ZNF425, HLA-DRA, DNAJC5G, CREB3L4, B4GALNT1, TAAR5, SON, CEP164, PAX6, RAB4B, ZNF358, CASQ1, ACSL5, ADGRE5, ICAM1, CLN3, NDUFB4, DEPDC1B, CLTCL1, CDKN1A, ENTPD1, RIT1, SLC29A3, TBKBP1, RPS6KB1, ZNF610, ABI2, BIRC3, P3H4, MUC4, MASP1, METTL3, WDR90, TRPM5, ZNF433, PPP1R15B, NR1H3, EIF4ENIF1, EHD4, KMT5A, CDH13, DEFB110, TCFL5, HSPA1B, ZNF277, JMJD7, WTAP, COX5A, SSR2, MARK3, RASL11A, LOX, PHAX, FADD, CRADD, HOGA1, JCAD, HOXB3, RBM48, MMP27, GHRHR, ADH4, NOS1AP, SP2, AP4E1, SPHKAP, SH3PXD2B, SLC4A7, NIPSNAP1, ANKAR, DPH1, IFNB1, SHC4, PAQR9, LRTM3, THBS2, KCTD8, MBD5, PGS1, APOBR, TBPL1, WRAP53, MRPL18, IP6K2, TAT, SUPT4H1, ETFA, CC2D2B, YY1AP1, ZNF705A, FAM133B, SRSF12, CHD3, PGA3, SH2B1, ESR1, RCN2, FZD9, PDLIM5, VCAN, STAT5B, ARID3B, PSMC3, ADH1A, P4HTM, HGD, NAB2, KIF5A, ZNF654, ADH1B, NR2F1, NSG1, CCDC33, HSD3B1, ESRRB, EIF2B2, SCARB1, ATP8B3, TNNT2, MECOM, CHST6, XYLT1, ZNF443, ZNF747, C3orf38, MYMK, IREB2, RFPL1, SHANK2, ELN, IL6R, ITM2C, NKX2-5, MCM10, PRDM6, NFATC4, TXNDC5, PRKD1, OSBPL7, CEP120, SLC27A3, PEX1, THOC5, PLEKHJ1, SF3A2, DEFB112, FAM219B, CYP2C18, CYP2S1, ITPRIPL2, CRIM1, ARIH2, JTB, PGAP6, ZNF827, CDC25A, MSTO1, LAMTOR1, LRRC51, SPMAP2L, PM20D2, CGGBP1, SMC4, ACYP1, XRCC5, GDPD4, IL27, PTPRA, TBX2, SMG7, TBL2, ARL8A, NOP2, LRRC19, VMP1, CCDC183, CFAP299, VPS28, RTTN, CMTM7, PPCDC, ILK, GPX7, NCOA6, CYP2C19, CCNE1, ASH1L, CTTN, ZNF600, FCHO2, ADRB2, ZNF491, KRTAP4-4, GATAD2B, SLCO1C1, HOXB4, TM2D3, ANAPC15, VKORC1, TICAM1, YAP1, ARHGEF17, GGT5, ZNF646, AQP11, CTDSP2, C15orf61, SETBP1, DDIT4L, CDC42SE2, CTSH, CILP, EFCAB11, FRK, TSPYL4, GPAM, TMEM169, CYP2A6, NBEAL1, ST3GAL6, PLEKHB2, CCN3, NOC3L, ZNF589, NUBP2, STARD13, MGA, TPM1, RHOT2, SCRN2, CDK6, SH3RF3, ABCC12, STX18, ADAMTS8, DHRS1, TPCN2, RNF122, SPMIP9, RBAK-RBAKDN, ACOX3, ADH6, CYBRD1, GSDMB, TLE6, ZYX, QARS1, ITGB3, MLPH, HHAT, SLC25A1, PLAA, RABGGTA, CYP1A1

Column: Supplementary_file_2.XLSX-Table_S6-Unnamed_2
Genes (399): RHBDL1, ERG, PCIF1, LARS1, DOT1L, LOXL1, COX5A, DNAL1, PALD1, TEK, FRK, SRGN, SETD2, COL17A1, UCN2, ARL8A, FKTN, SYN3, SORBS1, CCDC12, DEFB134, CEP57, GRIN3B, CD300C, USP2, SEMA7A, DCAF11, PRSS53, PTPN23, ACYP1, ZNF646, SMIM18, FBXL7, MFHAS1, POLK, NOS3, SCARB1, PTPRS, TFG, MICAL2, XPOT, SEPTIN2, CCDC146, CCN3, ADAMTS8, POTEE, PHACTR2, ACTMAP, DDX11, COPS5, GAL3ST1, FOLR3, ISLR, ITPRIP, CEP192, STAT6, YDJC, IFNE, PIGC, ILDR1, STX18, NBEAL2, SNRPB2, CELF2, ULK3, LY9, PPP1R15B, FAM76B, CD86, FIP1L1, SGK3, ALDH18A1, THOC5, JCAD, MORN5, BLTP2, WASHC2C, BLK, PLAU, SON, KIAA2012, CDK13, AP3D1, LDAH, FAM117B, ZSCAN4, ZNF705A, RASL10A, OR1S2, CRISPLD2, NEK9, NTM, NRG1, USP12, CAPZA3, ITGB3, INPP5K, SLC44A2, CES3, CLN3, VCAN, MMP9, CHRNA5, HMGCR, PLTP, TAS2R41, IREB2, ERO1A, TERT, SUPT4H1, LMAN1L, PTBP1, BMF, OR10A4, CASP14, ADH6, TMEM266, SLC15A2, ALDH7A1, KCTD8, SHISA5, KPNB1, NCOR2, PDLIM5, MESP2, KIF18B, TRAF1, CTBP2, ANAPC15, RBBP8, KIF9, MMP27, PLEKHB2, NKX2-5, RBAK-RBAKDN, HYKK, SH2D7, NBEAL1, SP1, MPI, APEH, GPR137C, APOE, ADH4, PRR22, PCSK9, KCNMB2, ZNF358, GIPR, PPP1R42, CFAP300, HIVEP3, CARM1, HSPA1B, RYR1, PBLD, UBQLN1, EIF2B2, ACTRT3, DYNC2H1, RBPMS, ADH1A, ARFGEF1, CSPP1, TXNDC16, MARCHF8, BUD13, HDAC7, CYP1A1, CMTM6, VKORC1, BRDT, TRAPPC10, ZNF654, URI1, YAP1, CEP170, CYP1A2, ILF3, SLC14A2, ZC2HC1C, SLC2A2, PLPPR3, MLH3, SOX7, TAP2, WDR12, CDKN1A, LPL, CCNI2, FAM219B, STRA6, DHX38, OR5K2, ZNF335, PMCH, LNX1, DAB2IP, SLC6A3, MIER1, POT1, CDKN2B, RASL11A, CSK, RHBDD3, PLEKHG5, PRKD1, TIMM29, OPRD1, GPR171, WDFY4, FAM167A, QPCTL, NUMA1, GNA14, IP6K3, STYX, FMO3, BCKDK, CCDC33, EMC4, LRRC61, POSTN, TMC2, ADCY4, FITM1, KAT8, ETFA, RAB32, LRP1, AMH, MARS1, APLNR, SMARCA4, BAK1, MET, ESR1, SFR1, A1CF, STX1B, TMED1, PLCZ1, HHAT, MYMK, HLA-DOB, YPEL2, XKR6, CACNG5, TMEM176B, PKMYT1, PLAC8L1, TRIB1, CMIP, SMG7, TMED10, RNF122, SCAMP5, ECT2L, TRPC4, CARF, CELSR2, CHRNB4, EMCN, ITPKC, LDLR, WDR6, CSF2, SUGCT, RCN2, TPPP, SCAMP2, RFPL1, P2RX6, CPNE6, ADAMTS7, HDGFL1, TBKBP1, CETP, COL3A1, RPP25, FGF19, ZBTB9, SEH1L, CTC1, SULT1A2, SPSB1, PROB1, MMP3, APOA5, HBM, NOC3L, SF3A2, AMIGO1, MAFK, VMP1, MCMDC2, TAF10, SMAD3, HCLS1, DNAJC18, TESMIN, GOLGB1, TAAR5, PLCE1, ICA1L, AZU1, TBK1, EMC9, XNDC1N, SULT1A1, NECAP1, MTMR2, EAF2, UTP25, CCDC157, NSG1, SPATA24, ATP8B3, CYP11A1, TMEM184A, ZFAND4, PRPS1L1, RORA, NR2F1, HLA-DRA, PTPN1, TCF24, ZBTB46, ZBTB38, ERGIC1, ITPR3, VXN, U2SURP, MTMR12, ARID3B, SLC35F2, PPCDC, PIK3C2G, UBL7, HGD, PGAP6, CHRNA3, LONRF2, SMAD7, HDAC9, GTF2E2, TRIM58, MRC2, EGLN2, KLHL18, FBLN1, SLC23A1, ZMYM1, SH3RF2, PLEKHJ1, NPEPPS, CCNE1, APOB, C19orf38, CFAP251, KLF17, RGPD4, ADAMTS15, PINX1, SCAPER, COL7A1, ANKDD1B, S100A11, SMPDL3A, STX4, MYNN, ADH1B, ANKRD31, KIFC1, STAT5A, IFNA8, RIPK3, CGGBP1, ATAD1, CTDP1, ZNF668, TTF1, IL6R, EDC3, TMEM238, LRRC51, TAF5, C3orf38, ABCA4, CLK3, ZPR1, DHRS1, TGFB2, RAB4B, MORF4L1, UQCC2, SCAP, LAMTOR1, NICN1

Column: Supplementary_file_2.XLSX-Table_S7-Table_S7_MAGMA_gene-based_test_identified_311_significant_genes_associated_with_TAA
Genes (292): MYMK, RPAP1, ATP8A2, STOML1, RDH16, TMEM131, TRAK1, TPM1, TYRO3, SLC39A13, JMJD7-PLA2G4B, SRFBP1, TPCN2, AP3D1, PRPF38A, QRICH1, C4orf51, CGA, SPTBN4, TET2, QNG1, EDNRA, SSR1, HOGA1, C10orf62, SMG6, ARIH2, OS9, CDC14A, CHRNA3, NME6, KMT5A, PLCE1, COX4I2, PRDM6, AS3MT, MRC2, AIG1, AOC2, SLC25A1, SLC4A7, MGA, TIMM9, LGALS1, ICAM5, GRAMD2A, CPE, GNGT2, TRIOBP, TNRC6B, CSTF1, FAM13B, ADAMTS8, STAMBPL1, PTCH1, THBS2, CCNE1, TBC1D28, ACMSD, ELN, STAT5B, IGFALS, LRRFIP1, EIF2B2, LIMK1, ANO6, CEP164, WNT8A, RPS27, PON2, WTAP, ACTA2, BORCS7, CHD3, TRPC4AP, RBM24, SCRN2, IFT140, PHC2, TMEM170A, FAM168B, STAT5A, PKM, WDR6, NFIC, PLA2G4B, GM2A, DEFB119, SLC25A20, ZNF600, MYLK2, SH3RF3, HOXB7, CFDP1, LOXL1, RREB1, ADAMTS15, ABCC2, SPSB1, NOC3L, ABCB4, NOP56, AMH, HOXB8, SLC2A12, TBC1D12, HOXB6, KCMF1, SMAD7, HELLS, JAG1, RCN1, FAF1, BAZ1B, CDKN1A, SLC8A1, SLC23A2, GEM, NT5C2, KATNIP, TRAPPC1, GCK, ZNF827, GOSR2, PDZK1IP1, LTO1, ALDH18A1, TRIM50, PARP6, FRK, JMJD7, NEK10, HSPD1, CHRNA5, ADH1B, NPAS2, GGT7, TBX21, ABCC9, FADD, SPINK8, TMEM120B, NOL12, CSRNP3, TMC2, MPPED2, PI4K2A, PSMD11, CC2D2B, ST3GAL6, PAICS, TMEM204, ANO1, SLX4IP, SOX5, DCDC1, FOXC1, EML1, OSBPL9, AEBP2, COL21A1, LRWD1, GPX7, DOT1L, ATP8B2, RASL11A, SMARCC2, RANBP9, HMGA2, TBPL1, SETBP1, MED29, CCR9, CASQ2, FAM168A, MASP1, YES1, MAPKBP1, LOX, USP3, NTN4, ZNF207, RCC1L, CSNK1G3, PLEC, SPTBN5, TAL1, SLC10A7, PSMC3, AFAP1, MAPK6, LGALS14, ZNF443, ATPSCKMT, FSHB, PKD2L2, SOX9, RAB36, ILK, SLC39A1, CRADD, DUSP15, JHY, PRKAR2A, REC114, AOC3, RPRML, EDEM2, SGSM3, SLC29A4, HERC1, ARHGEF17, THEM6, BACE1, SLC29A3, CNNM2, SGSM2, DEFB121, FAM174B, TMEM163, PAX6, HOXB3, CREB5, MAP4, BCL7B, CDC27, ZNF589, POLR2J, P4HTM, FBN1, STAT6, RELT, ITPRIPL2, ENTPD1, APOE, COL10A1, SLC27A3, PIK3R1, TCTN3, ZNF831, KIF5A, LZTFL1, LY6K, NEMP1, ZNF521, TRAPPC9, BIRC3, STAT3, LRP1, ADSL, ULK4, SHANK2, PDXP, TBX20, DDIT4L, DNAJB13, SPIB, PHF11, XYLT1, TAAR2, TUT4, MYL4, TBL2, METTL16, BLNK, CCNT2, ADAMTS7, TACC1, IGF2BP1, KL, DOCK9, LTBP4, GTF3C1, ESR1, SIRT5, HOXB4, NELL2, ADH1A, MT1F, NSUN5, HAS2, CLTCL1, PCSK1, CDK2AP1, POR, NOTCH3, SPI1, PLEKHB2, SRR, ALMS1, PPFIA1, CCNJ

Column: Supplementary_file_2.XLSX-Table_S7-Unnamed_2
Genes (291): AS3MT, CASQ2, SMAD7, RASL11A, SLC10A7, HERC1, LGALS14, NTN4, NFIC, JAG1, HOXB3, NOTCH3, LTO1, MASP1, C10orf62, IFT140, RDH16, BLNK, COX4I2, SPI1, DUSP15, PHC2, AIG1, CHRNA5, NEK10, EDNRA, SLC25A20, TBL2, ZNF521, DNAJB13, PON2, ADH1A, SOX9, ADSL, CSTF1, CCNJ, TRAK1, MPPED2, STAMBPL1, JMJD7-PLA2G4B, CSNK1G3, SMARCC2, ESR1, CNNM2, RBM24, CLTCL1, JHY, TIMM9, APOE, NEMP1, LOX, MRC2, ITPRIPL2, ABCB4, ANO1, HOGA1, SLC29A3, RANBP9, ZNF589, KL, GRAMD2A, REELD1, BORCS7, PTCH1, OSBPL9, KIF5A, POLR2J, AEBP2, PLCE1, ABCC2, ADH1B, TMEM170A, CDC14A, MT1F, TET2, TMEM204, PKM, SLC27A3, SPIB, NOC3L, BACE1, TRAPPC9, BAZ1B, KCMF1, CCNT2, TNRC6B, THEM6, AMH, HMGA2, CDK2AP1, STAT5B, DEFB119, MAP4, JMJD7, TCTN3, THBS2, HELLS, CCNE1, DDIT4L, CHD3, CDC27, SRR, CC2D2B, PSMD11, TAAR2, CCR9, DCDC1, SLC23A2, XYLT1, SPINK8, CSRNP3, STAT6, SLC8A1, OS9, SH3RF3, KATNIP, REC114, TRPC4AP, GEM, SPSB1, LIMK1, LTBP4, RPS27, NOP56, ZNF827, NT5C2, TBPL1, EML1, CPE, TPM1, IGFALS, BIRC3, TRAPPC1, CGA, PHF11, ATP8B2, MAPK6, SRFBP1, TBX20, PLA2G4B, PLEC, ADAMTS7, P4HTM, AP3D1, NPAS2, TACC1, LOXL1, RELT, TBX21, COL10A1, YES1, SLC29A4, RREB1, ALDH18A1, SGSM2, CDKN1A, AFAP1, MAPKBP1, STOML1, ARHGEF17, TBC1D28, RPRML, ABCC9, ACTA2, WNT8A, GM2A, FAM168B, TYRO3, TAL1, MYMK, SLC39A1, FRK, TRIM50, ICAM5, SSR1, TMEM120B, NSUN5, KMT5A, GTF3C1, LY6K, LZTFL1, FBN1, ADAMTS8, ZNF600, HAS2, POR, GGT7, AOC2, STAT3, FADD, WTAP, STAT5A, SLC25A1, MYLK2, RPAP1, ARIH2, PDXP, ZNF831, CREB5, CFDP1, RAB36, SPTBN4, ILK, NME6, TRIOBP, GPX7, FAM174B, ALMS1, ZNF207, IGF2BP1, AOC3, EDEM2, SLX4IP, HOXB6, SMG6, SLC2A12, MGA, GCK, ELN, PDZK1IP1, HOXB7, PIK3R1, SHANK2, SIRT5, LRP1, EIF2B2, SGSM3, PPFIA1, GOSR2, TPCN2, QRICH1, TMC2, RCN1, SLC4A7, C4orf51, ADAMTS15, PAICS, MED29, LRRFIP1, SOX5, PCSK1, PKD2L2, ACMSD, FSHB, PARP6, HOXB4, GNGT2, METTL16, ATP8A2, MYL4, DOT1L, ST3GAL6, TUT4, CEP164, TMEM163, CHRNA3, FAM13B, SETBP1, COL21A1, USP3, SCRN2, TBC1D12, ULK4, ENTPD1, QNG1, PSMC3, SARS1, TMEM131, ZNF443, DOCK9, BCL7B, PLEKHB2, NELL2, SPTBN5, DEFB121, PRPF38A, LGALS1, HSPD1, SLC39A13, ANO6, PRDM6, HOXB8, FAM168A, ATPSCKMT, LRWD1, PAX6, WDR6, CRADD, FOXC1, FAF1, PRKAR2A

Column: Supplementary_file_2.XLSX-Table_S9-Table_S9_The_SMR_results_for_AA; Supplementary_file_2.XLSX-Table_S9-Unnamed_23
Genes (11): WDR12, GAS2L1, ICA1L, ZNF827, CCDC74A, ADH6, ADH1B, TNRC6B, EDNRA, ADH4, ADH1A

Column: Supplementary_file_2.XLSX-Table_S23-Unnamed_1; Supplementary_file_2.XLSX-Table_S23-Unnamed_3
Genes (7): WDR12, ADH1B, ZNF827, ADH4, ADH1A, EDNRA, ICA1L

Column: Supplementary_file_2.XLSX-Table_S26-Table_S26_UTMOST-based_validation_of_AA_candidate_genes_in_UK_Biobank; Supplementary_file_2.XLSX-Table_S27-Table_S27_FUSION-based_validation_of_AA_candidate_genes_in_UK_Biobank; Supplementary_file_2.XLSX-Table_S28-Table_S28_MAGMA-based_validation_of_AA_candidate_genes_in_UK_Biobank; Supplementary_file_2.XLSX-Table_S28-Unnamed_2
Genes (7): ZNF827, CCDC74A, ADH4, GAS2L1, ADH1A, ADH1B, ADH6

Column: Supplementary_file_2.XLSX-Table_S26-UTMOST-based_validation_of_AAA_candidate_genes_in_UK_Biobank; Supplementary_file_2.XLSX-Table_S27-FUSION-based_validation_of_AAA_candidate_genes_in_UK_Biobank; Supplementary_file_2.XLSX-Table_S28-MAGMA-based_validation_of_AAA_candidate_genes_in_UK_Biobank; Supplementary_file_2.XLSX-Table_S28-Unnamed_13
Genes (6): ADH1B, ICA1L, ADH6, ADH1A, ADH4, WDR12
